Paper: PMC3914526
Source: Rummagene, which extracts columns of genes from supplementary tables. Genes are given as human symbols even where the study used another organism, and not in the table's order.

Column: emmm0005-1835-sd2.pdf-1-Symbol
Genes (58): ACTA2, ACTG2, ADGRA2, AEBP1, ANGPTL2, C1S, CALD1, CCDC80, CD248, CDH11, COL15A1, COL1A1, COL1A2, COL3A1, COL5A1, COL6A1, COL6A2, COL6A3, CRISPLD2, CTSK, DCN, DDR2, ECM2, EFEMP2, EMILIN1, FBN1, FILIP1L, GLT8D2, GREM1, HEPH, HTRA1, LAMA2, LHFPL6, LRRC32, LUM, MMP2, MXRA8, MYL9, MYLK, NID2, OLFML1, OLFML3, PALLD, PCOLCE, PDGFRB, PDLIM3, POSTN, RARRES2, SERPINF1, SFRP2, SPARC, SPON1, TAGLN, TCF4, TGFB1I1, TGFB3, VCAN, ZNF521

Column: emmm0005-1835-sd2.pdf-2-C1R
Genes (60): ABI3BP, ADGRL4, ANTXR1, ANXA6, AOC3, BGN, BOC, C1QTNF5, CAVIN1, CNN1, CNRIP1, COL14A1, COL16A1, COL5A2, COL8A2, COX7A1, CXCL12, EBF1, EDNRA, ENTPD1, FBLN2, FBLN5, FLNA, FMOD, FSTL1, GASK1B, IGDCC4, IGF1, IGFBP7, IRAG1, ISLR, KCTD12, LAMA4, LDB2, LMCD1, MFAP4, MFGE8, MRC2, MSRB3, MXRA5, MXRA7, MYADM, PDGFRA, PDZRN3, PRICKLE2, PRRX1, PXDN, RHOJ, SMOC2, SPARCL1, THBS1, THBS2, THY1, TIMP2, TPM1, TPM2, VCAM1, VIM, ZCCHC24, ZFPM2

Column: emmm0005-1835-sd2.pdf-3-CPXM1
Genes (62): A2M, BAG2, BNC2, CAVIN3, CD93, CDH5, COL18A1, COL4A2, COPZ2, CPA3, CPXM2, CTHRC1, DAAM2, DACT1, DCHS1, EFEMP1, EMCN, FBXL7, FERMT2, FGF7, FHL1, FOXF1, GAS1, GAS6, GAS7, GATA6, GEM, GXYLT2, GYPC, HEG1, IFFO1, JAM2, KANK2, KCNJ8, KCNMB1, LRRN4CL, MCAM, MFAP5, MGP, MYH11, NID1, P4HA3, PAPSS2, PDPN, PEAK1, PECAM1, PLN, PODN, PTGDS, RASL12, RCAN2, RECK, RGS2, SELENOM, SH3RF3, SRPX, STARD13, SULF1, TMEM119, TMEM176B, TNS1, TSPAN4

Column: emmm0005-1835-sd2.pdf-4-ASPN
Genes (62): ACTC1, ACVRL1, ADCY4, ALPK2, ANTXR2, AQP1, ARHGAP24, ARMCX1, ATP8B2, AXL, CCDC3, CCL11, CCN1, CCN2, CD200, COL4A1, COLEC12, CSGALNACT1, CSRP1, DPT, DPYSL2, DPYSL3, EMP3, EPB41L2, FN1, FNDC1, GJA4, GLIPR1, GLIS2, HSD17B6, HSPB6, ITGA5, KCNE4, LGALS1, LOXL1, LTBP1, MARVELD1, MITF, MOXD1, NNMT, PARVA, PCDH18, PDGFC, PHLDB1, PKIG, PLSCR4, PLXDC1, PMP22, PPP1R14A, RAB23, RBMS3, S1PR1, SGCD, SORBS1, SYNM, SYNPO2, TIMP1, TMEM158, TMEM200A, TNC, TSHZ3, ZEB1

Column: emmm0005-1835-sd2.pdf-5-Unnamed_0
Genes (59): ACKR1, ACOX2, ADGRF5, ADH1B, APLNR, CASQ2, CAVIN2, CCND2, CH25H, CHRDL2, CILP, CLEC11A, CPQ, CRYAB, DES, EGR2, ELN, FAP, FGFR1, FKBP7, GALNT15, GGTA1, GNG11, HDC, HSPA12A, HTRA3, IFITM2, ITGA11, JAM3, KLF2, LMOD1, MAP3K20, NDN, NEXN, OGN, PLAC9, PPP3CC, PTGER3, RGS5, ROBO4, SDC2, SFRP4, SHANK3, SLIT2, SMTN, STOM, TCF21, TGFBR2, TIE1, TIMP3, TMEM176A, TPSAB1, TPST1, TWIST2, VASN, VCL, WFDC1, ZEB2, ZNF469

Column: emmm0005-1835-sd2.pdf-6-Unnamed_0
Genes (61): ACTN1, ADAM33, ADAMTS1, ADAMTS9, ADRA2A, AOX1, ARHGEF17, BHMT2, BIN1, CALCRL, CALHM5, CD34, CLMP, CNPY4, CPED1, DKK3, DLC1, DOK5, EDNRB, EHD2, F13A1, FIBIN, FLNC, FXYD1, GPR183, GUCY1B1, HPGDS, HSPG2, ITGBL1, ITIH5, KDR, LAMC1, LRRC17, LYVE1, MEDAG, MEF2C, MICU3, MSN, NEGR1, NTM, NXN, PDLIM2, PID1, PKDCC, PLXND1, PRELP, RAMP3, RCN3, RFTN2, RSPO3, SELP, SERPINE2, SH3BGRL, SHE, SNED1, SOX17, STX2, SYNC, TMEM204, TUBB6, WIPF1

Column: emmm0005-1835-sd2.pdf-7-TENC1
Genes (60): ALDH1B1, ALDH2, BDKRB2, C1QTNF1, C7, CAV1, CCL14, CCPG1, CFL2, CLDN5, COL13A1, COL21A1, COMP, CYBRD1, CYTL1, CYYR1, ECRG4, EPHA3, FGL2, FLRT2, FXYD6, GPC6, GSN, GUCY1A1, HMCN1, HSD11B1, HSPA12B, HSPB2, IL33, ILK, ITGA7, ITM2A, KLF9, KLHL5, LAMB2, LRRC70, MAP1A, MAP1B, MEIS1, MEOX1, MMRN1, OMD, P2RX1, PAM, PDGFRL, PIEZO2, PLA2G5, PPP1R12B, PRDM6, PTGFR, PTGS1, RASA3, RBPMS2, RUNX1T1, SCRG1, SIDT2, SMIM3, SOBP, SPON2, TRAM2

Column: emmm0005-1835-sd2.pdf-8-CLIP3
Genes (49): ABCA9, ADAM12, ADAMTS5, ADAMTS8, ARHGAP1, C1orf226, CCDC102B, CCSAP, CHN1, CHST15, CHSY3, COL12A1, CSGALNACT2, DARS2, DCAF7, DUSP12, EGR1, ESAM, FKBP4, FRZB, GFPT2, GIMAP8, KCTD10, KDF1, LAYN, LIMS2, MAOB, MARVELD2, MTMR4, MYCT1, NIBAN1, OVOL2, P2RY14, PAMR1, PAPPA, PDE1A, PLPPR4, PLVAP, POPDC2, PTGIS, SEMA3G, SHISAL1, SLIT3, SORBS3, SPRY1, UACA, VWF, ZNF672, ZSWIM3
